Paper: PMC8285542
Source: Rummagene, which extracts columns of genes from supplementary tables. Genes are given as human symbols even where the study used another organism, and not in the table's order.

Column: 41467_2021_24656_MOESM4_ESM.xlsx-Sheet1-The_genes_positively_or_negatively_correlated_with_TP63_in_SCC
Caption: high TP63 expression by analyzing RNA-Seq data from TCGA cohorts, including ESCC (n = 8**1**)  Supplementary Data 1
Genes (211): ABCB6, ABCC1, ABCC3, ABCC5, ABHD2, ABHD4, ABHD6, ACAP2, ACKR3, ADAM23, ADH7, ADPRHL1, AKR1B10, AKR1C1, AKR1C2, AKR1C3, ALDH3A1, ALDH3A2, ALG3, ARTN, ASCL2, ATP1B3, B4GALNT1, B4GALNT3, B4GALT4, BCL11B, BDH1, BMP7, C1QTNF12, C21orf91, CA12, CABYR, CACNA2D3, CARMIL3, CASTOR2, CBR1, CCDC177, CCDC190, CCL26, CEP19, CEP97, CES1, CFAP251, CHODL, CHRNB4, CHST1, CHST7, CILK1, CLDN20, COA6, CORO2A, CXCL14, CYP26A1, CYP2S1, CYP4F11, CYP4F3, DIPK2A, DIRAS2, DMRT2, DMRT3, DMTN, DPF1, DSC3, DUSP9, DZIP1L, ECT2, EID3, EPCAM, EPHX1, FADS1, FGFBP1, FOXE1, FREM2, FST, FXYD3, G6PD, GAA, GABRE, GAST, GBP6, GCLC, GCLM, GJA3, GLI1, GLI2, GOLIM4, GPAT3, GPC1, GPC3, GPX2, GSR, GSTM2, GSTM3, GSTM4, HAP1, HOXA7, HR, IMPA2, JAKMIP3, KCNG3, KCNH1, KCNS3, KIAA0319, KLF5, KLHL13, KLRG2, KRT31, KRTAP4-1, LGI3, LMO1, LRP8, LRRC38, MAGEF1, MAPRE3, MCM2, MDGA1, ME1, MEGF9, MFHAS1, MRAP2, NAP1L2, NAV1, NCEH1, NHERF1, NKX1-2, NMNAT3, NQO1, NTRK2, NXPE3, ODC1, OSGIN1, OTX1, P2RY1, PANX2, PC, PCYT1A, PFN2, PGAP4, PGD, PIR, PKP1, PLAAT2, PPP2R5A, PRDX1, PRKX, PTCH1, PTDSS1, PTGR1, PYCR2, RAB15, RAB6B, RAP1GAP, RFC4, RIMBP2, RIT1, RNF168, S100A5, SACK1F, SAMD12, SAPCD2, SCN9A, SDK1, SLC15A2, SLC1A4, SLC25A48, SLC27A2, SLC35G1, SLC47A1, SLC4A11, SLC7A11, SLC7A8, SLCO3A1, SOST, SOX13, SOX2, SRRM3, SRXN1, STRBP, SYK, TALDO1, TBX20, TENM4, TFRC, TKT, TM4SF1, TMEM116, TMEM14A, TMEM37, TMEM44, TMPRSS4, TNK2, TP63, TSKU, TSPAN7, TUFT1, TXNRD1, UGDH, UGT1A6, UGT1A7, USH1G, UST, VANGL2, WNT2B, WNT3A, WNT5A, WNT7B, WNT9A, ZBTB7C, ZNF280C, ZNF367, ZNF703

Column: 41467_2021_24656_MOESM4_ESM.xlsx-Sheet1-Unnamed_1
Caption: high TP63 expression by analyzing RNA-Seq data from TCGA cohorts, including ESCC (n = 8**1**)  Supplementary Data 1
Genes (248): ABCA13, ABCC1, ABCC5, ABO, ACAP2, ACKR3, ADAM17, ADAM23, ADD3, ADH7, AGR2, AKR1B10, AKR1C1, AKR1C2, AKR1C3, ALDH1A1, ALDH3A1, ARHGEF26, ARL13B, ARL2BP, ASAP2, ASPM, ATP11B, ATP2B1, ATP8B1, B3GALNT2, BCHE, BMP7, BPIFB1, C1orf226, CA12, CALB1, CASTOR2, CCDC190, CCNK, CERS6, CES1, CHODL, CHP2, CILK1, CLDN20, CLDN8, CNTNAP2, COL4A5, COL4A6, CRYBG3, CXCL14, CYP26A1, CYP2C18, CYP2S1, CYP4F11, CYP4F3, DIP2B, DIPK2A, DLG5, DMRT2, DSC3, DSG3, DST, E2F7, ECT2, EHF, EP300, EPB41L1, EPCAM, FBN2, FERMT1, FGD6, FGFBP2, FGFR2, FOXA1, FOXE1, FOXP2, FREM2, FRK, FRRS1, FSTL4, GALNT3, GBP6, GCLC, GCLM, GDA, GDPD2, GLI1, GLI2, GOLIM4, GPC3, GPRC5D, GPX2, GRHL3, GSR, GSTA1, GSTM2, GSTM3, GTF2I, HAP1, HAS3, HLF, HS6ST2, HSPG2, IGF2BP3, IGFBP2, IGSF11, IGSF3, IPPK, ITGA2, ITGA6, ITPR3, ITPRID2, KIAA1671, KIF14, KIF21A, KLF5, KLHL11, KLHL13, KLHL23, KLRG2, KRT19, LGI3, LPCAT3, LRP8, LRRC4, LRRC8D, LRRC8E, MALL, MAP3K21, MATN2, MBOAT1, MCTS2, ME1, MEGF9, MFHAS1, MPPED1, MRAP2, NAP1L2, NCEH1, NDRG4, NFAT5, NFE2L2, NIBAN1, NKAIN2, NOS1, NPNT, NPR3, NRCAM, NRG1, NTRK2, NTS, ODC1, OLFM1, OTOP3, OTX1, P2RY1, PANX2, PAX9, PCDH19, PCDHGC3, PCSK9, PGAP4, PGLYRP3, PHC3, PHLDB2, PLA2G4A, PLA2R1, PLPPR1, PLS1, POF1B, POM121, POMK, PRRC2B, PTCH1, PTGS2, PTPN13, PTPRZ1, QRFPR, RAB11FIP1, RAB6B, RAPGEF5, RASSF9, RBBP8, REEP1, REL, RELL1, RGMA, RNF168, RNF169, SACK1B, SACK1C, SACK1D, SAMD12, SCN9A, SCUBE3, SERINC5, SESN3, SGPP2, SLC12A6, SLC16A14, SLC16A9, SLC2A1, SLC35G1, SLC47A1, SLC7A11, SLC7A8, SLC9A2, SMAD1, SMC2, SMC4, SORL1, SOSTDC1, SOX2, SOX21, SPRR1A, SRXN1, STAG1, STOX2, TET3, TFRC, TGM3, TMPRSS11A, TMPRSS11D, TMPRSS11F, TMPRSS4, TMTC3, TNFSF18, TOP2A, TP63, TPPP, TRIM2, TSTD2, TXNRD1, UBXN7, UGDH, UGT1A10, UGT1A6, UGT1A7, UGT8, ULBP3, UPK1B, USP34, USP37, WDR72, WNK2, WNT2B, WNT9A, ZBED6, ZBTB7C, ZC3HAV1L, ZNF770

Column: 41467_2021_24656_MOESM4_ESM.xlsx-Sheet1-Unnamed_2
Caption: high TP63 expression by analyzing RNA-Seq data from TCGA cohorts, including ESCC (n = 8**1**)  Supplementary Data 1
Genes (647): A2ML1, A4GALT, AADAC, AADACL2, ABCA12, ABCA13, ABCC1, ABCC5, ABO, ABTB3, ACAP2, ACKR3, ACP7, ADAM23, ADCY10, ADCY8, ADD2, ADGRV1, ADH7, ADM, ADRA2B, AFF2, AHNAK2, AKR1B10, AKR1B15, AKR1C1, AKR1C2, AKR1C3, ALDH1A1, ALDH3A1, ALDH3A2, ALOX12, ALOX12B, ALOXE3, ANKRD13B, ANKRD2, ANXA10, ANXA8, ARHGAP24, ARHGEF26, ARHGEF28, ARHGEF35, ARHGEF4, ARHGEF5, ARL4D, ARTN, ATP11B, ATP12A, ATP1B3, ATP2B1, ATRNL1, B3GNT5, B4GALNT1, B4GALNT3, B4GALT4, BCHE, BCL11B, BDH1, BDNF, BICD2, BLMH, BMP7, BNC1, BNIPL, C11orf87, C12orf56, C12orf75, C1orf226, C21orf91, C6orf15, CA12, CABYR, CACNA1B, CACNA2D3, CALB1, CALML3, CAPNS2, CARD18, CBR1, CBR3, CCDC177, CCDC190, CCL26, CCNA1, CD109, CD9, CDHR1, CDK5R1, CEL, CEP19, CERS3, CES1, CFAP251, CHODL, CHP2, CHRM3, CHST2, CHST7, CILK1, CIMAP2, CKMT1A, CKMT1B, CLCA2, CLDN1, CLDN20, CLDN8, CLEC2L, CLMB, CNFN, CNNM1, CNTN1, CNTNAP2, COCH, COL17A1, COL4A5, COL4A6, COL7A1, COLGALT2, COPZ2, CORO2A, CORO6, COXFA4L2, CPA6, CRCT1, CREG2, CRYAB, CSTA, CTSV, CTTNBP2, CXCL14, CYB5R2, CYP26A1, CYP2C18, CYP2S1, CYP4F11, CYP4F3, DACT2, DAPL1, DCC, DENND2C, DGKA, DGKG, DIAPH2, DIP2B, DIPK2A, DIRAS2, DLX5, DLX6, DMRT2, DMRT3, DQX1, DSC2, DSC3, DSG1, DSG3, DSP, DST, DUOXA1, DUSP14, DUSP9, DVL3, DYNC1I1, DYNLT3, ECE2, EDDM13, EFS, EGFR, EMILIN3, EMX1, EN1, EN2, ENTPD3, EPHA7, EPHB3, EPHB6, ERFE, ERVMER34-1, ETNK2, ETV4, EVPL, EVPLL, F2RL1, F2RL2, FAM110C, FAM117B, FAM131A, FAM25A, FAM43A, FAM89A, FAT2, FAXC, FBN2, FBXO27, FER1L6, FERMT1, FETUB, FEZF1, FGF12, FGFBP1, FGFBP2, FGFR2, FGFR3, FLG, FOLH1, FOSL1, FOXD1, FOXE1, FOXL2, FOXN1, FOXP2, FREM2, FRMD6, FRRS1L, FST, FSTL4, FXYD3, FZD10, FZD7, G6PD, GABRA3, GABRE, GABRQ, GABRR1, GAMT, GARIN1B, GAST, GBP6, GCLC, GCLM, GDA, GDPD2, GHR, GJA3, GJB2, GJB3, GJB5, GJB6, GJB7, GLI1, GLI2, GLTP, GLYATL2, GNGT1, GOLIM4, GPAT3, GPC1, GPC3, GPNMB, GPR149, GPR15LG, GPR50, GPR87, GPRC5D, GPX2, GRHL3, GSR, GSTA1, GSTA4, GSTM1, GSTM2, GSTM3, GSTM4, HAP1, HAS3, HBEGF, HLF, HOGA1, HOXD10, HOXD11, HOXD13, HOXD8, HR, HS3ST5, HS6ST2, HSPA4L, HSPB1, IGF2BP2, IGF2BP3, IGFBP2, IGSF11, IGSF3, IL20RB, IL22RA1, IL36A, IL36B, IL36G, IL36RN, IL40, INSYN1, IPPK, IRF6, IRX4, ITGA6, ITGB8, IVL, JAG1, JAKMIP2, JAKMIP3, JUP, KCNH1, KCNK1, KCNK2, KCTD1, KCTD15, KIAA0319, KIAA1549L, KIAA1671, KIF21A, KLC3, KLF4, KLF5, KLHL13, KLK10, KLK11, KLK12, KLK13, KLK8, KLRG2, KPRP, KRT1, KRT13, KRT14, KRT15, KRT16, KRT17, KRT24, KRT31, KRT34, KRT5, KRT6A, KRT6B, KRT6C, KRT74, KRT77, KRTAP19-1, KRTAP4-1, KRTDAP, LAD1, LAMA3, LCE1C, LCE1F, LCE3A, LCE3D, LCE3E, LGALS7, LGI3, LHX5, LPAR3, LRATD1, LRP12, LRRC38, LRRC4, LRRC8A, LRRC8E, LTB4R, LTB4R2, LY6G6C, LYLDT1, LYPD3, LYPD6B, MAGEA11, MAOA, MAP1B, MAP3K21, MAPK10, MARK1, MATN2, MCC, MDGA1, ME1, MEGF10, MEGF9, MELTF, METTL24, MFHAS1, MPPED1, MRAP2, MTCL1, MYH11, NAP1L2, NAV1, NDRG1, NDRG4, NECAB2, NECTIN1, NECTIN4, NEFL, NELL1, NELL2, NFE2L2, NHERF1, NIPAL4, NKAIN2, NMNAT3, NOS1, NPL, NPPC, NPR3, NPSR1, NQO1, NR0B1, NRARP, NRCAM, NRG1, NRN1, NTRK2, NTS, NUDT11, NXPH4, ODC1, OLFM1, OR6C70, OSGIN1, OTOP2, OTOP3, OTX1, OVOL1, OXGR1, P2RY1, P3H2, PAK5, PANX2, PARD6G, PAX9, PCDH19, PCSK9, PCYT1A, PCYT1B, PELI2, PERP, PGAP1, PGAP4, PGBD5, PGD, PGLYRP3, PHF24, PHLDB2, PI3, PIGX, PIR, PITPNM3, PITX1, PKP1, PLA2G3, PLA2G4F, PLA2R1, PLAAT1, PLAAT2, PLCXD2, PLD1, PLPPR1, PNCK, POF1B, POMC, POU2AF3, PPL, PPM1L, PPP2R2B, PPP2R2C, PRKX, PRRG4, PRSS3, PSAT1, PTDSS1, PTGR1, PTH2R, PTHLH, PTN, PTPRD, PTPRT, PTPRZ1, QRFPR, RAB38, RAB3B, RAB6B, RADX, RAET1L, RAPGEFL1, RASSF9, RBP7, RGMA, RGS6, RHCG, RIT1, RNASE10, RNF168, RNF217, RPTN, S100A2, S1PR5, SACK1B, SACK1C, SACK1D, SACK1F, SACK1G, SAMD12, SAPCD2, SBSN, SCN9A, SDC1, SDK1, SDR9C7, SEMA6D, SERPINB11, SERPINB12, SERPINB13, SERPINB2, SERPINB3, SERPINB5, SESN3, SFN, SGK1, SGPP2, SH2D5, SH3RF2, SHISA2, SIPA1L2, SIX2, SLC12A6, SLC16A14, SLC16A9, SLC1A4, SLC20A2, SLC2A1, SLC2A12, SLC35F3, SLC35G1, SLC38A11, SLC47A1, SLC47A2, SLC4A11, SLC52A1, SLC6A8, SLC7A11, SLC7A8, SLC9A2, SLC9A4, SLC9A9, SLCO1B3, SLCO3A1, SMIM10L2A, SMO, SMOC2, SNAI2, SNX31, SOHLH1, SOST, SOSTDC1, SOWAHC, SOX15, SOX2, SOX21, SPINK5, SPOCK3, SPRR1A, SPRR1B, SPRR2A, SPRR2B, SPRR2D, SPRR2E, SPRR2F, SPRR2G, SPRR3, SPRR4, SRRM3, SRXN1, ST6GAL2, ST6GALNAC2, STAR, STON2, STOX2, SUSD4, TBC1D2, TBL1X, TBX18, TCHH, TENM2, TENM4, TFRC, TGM1, TGM3, TINCR, TM4SF19, TMEM116, TMEM117, TMEM154, TMEM158, TMEM40, TMPRSS11A, TMPRSS11B, TMPRSS11D, TMPRSS11E, TMPRSS11F, TMPRSS4, TMTC1, TMTC3, TNC, TNFSF18, TNS4, TP53AIP1, TP63, TPD52L1, TPPP, TPRG1, TRIM16, TRIM2, TRIM29, TRIM7, TRPV4, TSBP1, TSLP, TSPAN18, TSPAN7, TTC22, TTLL12, TUFT1, TXN, TXNRD1, UCHL1, UGDH, UGT1A10, UGT1A6, UGT1A7, UGT8, UPK1B, USH1G, UST, VANGL2, VSNL1, WASF1, WDR72, WFDC5, WIPF3, WNK2, WNT11, WNT2B, WNT3A, WNT5A, WNT7B, WSCD2, XG, XXYLT1, ZBTB7C, ZIC2, ZIC5, ZNF703, ZNF750

Column: 41467_2021_24656_MOESM4_ESM.xlsx-Sheet1-Unnamed_3
Caption: high TP63 expression by analyzing RNA-Seq data from TCGA cohorts, including ESCC (n = 8**1**)  Supplementary Data 1
Genes (34): ADAM8, ADGRG6, ALDH1A3, ALDH3B1, ARHGAP40, BCL2A1, BIRC3, C5AR2, CFAP96, CITED2, ELOVL3, ENC1, ERRFI1, GATA3, GRAMD2B, INPP5D, ITGB6, KCNN4, KCP, LCAT, MICAL1, MT2A, MYOZ1, PPP1R3B, ROR1, SERPINA3, SERPINA5, SH3TC1, SLC35F2, STRA8, SYTL3, TNFRSF10D, TRAF3IP3, WTIP

Column: 41467_2021_24656_MOESM4_ESM.xlsx-Sheet1-Unnamed_4
Caption: high TP63 expression by analyzing RNA-Seq data from TCGA cohorts, including ESCC (n = 8**1**)  Supplementary Data 1
Genes (44): AIF1, APOC1, APOE, C1QA, C1QB, CALHM6, CASP14, CD3D, CHI3L2, CLIC3, CPA4, CST6, CXCL10, CXCL11, CXCL2, FABP4, FBXO2, GMFG, GZMH, GZMM, HCST, HLA-DPB1, IDO1, IL32, ISG15, MT1E, MT2A, MUCL1, NICOL1, NKG7, NNMT, RAMP1, S100A7, S100P, SAA1, SAA2, SAA2-SAA4, SDSL, SERPINA1, SMOC1, SNCG, SPINK6, TNNT1, TRIML2

Column: 41467_2021_24656_MOESM4_ESM.xlsx-Sheet1-Unnamed_5
Caption: high TP63 expression by analyzing RNA-Seq data from TCGA cohorts, including ESCC (n = 8**1**)  Supplementary Data 1
Genes (555): A2M, ABCA3, ACAA2, ACHE, ACOX2, ACSF2, ACSL5, ADAM8, ADAMTS16, ADGRG6, ADORA1, ADRA1B, ADTRP, AGER, AGR3, AGT, AKAP12, ALDH3B1, ALDH7A1, ALOX5, ALOX5AP, ALPK3, ALPP, ANKRD1, ANXA6, AOC1, APCDD1L, APLP1, APOE, AQP4, AQP5, ARHGAP29, ARHGAP4, ARHGAP40, ARHGDIB, ARL14, ARRB1, ATAD3C, ATOH8, ATP10A, ATP2A3, AXL, AZGP1, BARX2, BASP1, BATF, BATF2, BCL2A1, BHMT2, BIRC3, BMF, BMP5, BMPR1B, BPIFA1, BST2, C11orf96, C1QA, C1orf162, C3, C4BPA, C4BPB, C7, C9orf152, CACNG4, CADPS2, CALHM6, CAMK2N1, CAPN13, CAPN6, CAPN8, CARMIL2, CASP14, CCDC68, CCDC8, CCL28, CCL5, CCN1, CCNJL, CCR2, CCR4, CD163, CD2, CD3D, CD69, CD74, CD8A, CD8B, CD8B2, CDC42EP5, CDH2, CFAP90, CFB, CFI, CGN, CHDH, CHI3L2, CHRDL1, CHRDL2, CHST11, CIITA, CILP, CIMAP3, CITED2, CLCN4, CLDN10, CLDN11, CLDN3, CLDN6, CLDN9, CLEC4E, CLIC3, CLIC5, CLMP, CNN3, COL14A1, COL21A1, COL22A1, COL4A3, COL4A4, COMP, CORO1A, COTL1, COXFA4L3, CP, CPAMD8, CPM, CRABP1, CRABP2, CRACD, CRACR2B, CREB3L1, CRIP1, CRIP2, CRTAC1, CSDC2, CSF2RA, CSF3R, CST6, CST7, CT83, CTSE, CTSW, CTXN1, CXCL10, CXCL11, CXCL13, CXCL2, CXCL3, CXCR3, CXCR4, CXXC5, CYP1B1, CYP24A1, CYP27A1, CYP27C1, CYP2B6, CYP4B1, DDAH1, DDAH2, DDIT4L, DEPP1, DES, DLK1, DNAAF11, DNAAF3, DNAJC12, DNAJC22, DNALI1, DPYD, DRAM1, DUSP4, EBI3, ECHDC3, EFEMP1, EFHD1, ELOVL3, EMB, ENC1, ENPP4, ENPP5, ENTREP1, EPHA10, EPHB2, EPSTI1, EREG, ERICH2, ERLN, ERP27, ERRFI1, ESR1, ETS1, EVA1A, EVI2A, F5, FABP7, FAM107A, FAM107B, FAM174B, FAM178B, FAM184A, FBLN5, FBP1, FBXO2, FCGR3A, FCGR3B, FCMR, FCN1, FDCSP, FGA, FGB, FGG, FIGN, FN1, FOLR1, FOXA2, FOXJ1, FPR1, FPR2, FRMD5, FRZB, FYB1, G0S2, GABRP, GALM, GALNT17, GAS2, GATA3, GATA6, GDF10, GEM, GFPT2, GGTLC1, GJA5, GJB1, GLRX, GNA14, GNG11, GOLT1A, GPC6, GPR132, GPR183, GPR37, GPR39, GPRC5A, GPSM3, GYPC, GZMH, GZMK, GZMM, HABP2, HBB, HCAR1, HGD, HGF, HLA-DMA, HLA-DMB, HLA-DOA, HLA-DPA1, HLA-DPB1, HLA-DQA2, HLA-DQB2, HLA-DRA, HLA-DRB1, HLA-DRB5, HNF1B, HNMT, HPN, HSPB6, HTR1D, ICA1, ICAM1, ICAM2, IDO1, IFITM2, IL2RG, IL32, INSM1, IP6K3, IQGAP2, IRAK3, IRF8, IRX1, ITGB3, ITGB6, JAK3, JCHAIN, KANK4, KCNE4, KCNK3, KCNK5, KCNMB4, KCNN4, KCTD14, KIF12, KIF1A, KIF21B, KISS1, KIT, KLHDC7A, KLHDC7B, KRT7, KRT81, KRT86, L1CAM, LCK, LCP1, LGI2, LIPG, LMO3, LONRF3, LOXL2, LPCAT1, LPXN, LRRC10B, LRRN1, LTB, LY6H, LYPD1, LYZ, MAB21L4, MAMDC2, MAP1LC3C, MARCO, MB, MCEMP1, ME3, MEOX2, MFAP4, MGAT4A, MGP, MIA, MICAL2, MISP, MLPH, MMP13, MMP28, MOXD1, MRAS, MSLN, MST1R, MT1A, MT1E, MT1G, MT1M, MT2A, MUC1, MUC13, MUC16, MYADM, MYCN, MYZAP, NAPSA, NCF4, NDNF, NFATC2, NFE2, NINJ2, NKG7, NKX2-1, NLRP2, NNMT, NPTX2, NR0B2, OLFM4, OLR1, OR2I1, ORM1, ORM2, OTULINL, P4HA3, PACSIN1, PADI2, PAEP, PALM3, PAPSS2, PARM1, PCP4, PDCD1, PDK4, PDZD2, PDZK1IP1, PEG10, PGC, PKIB, PLA2G1B, PLA2G2C, PLAAT4, PLEKHA6, PLEKHB1, PLEKHF1, PLEKHS1, PLIN2, PLN, PLPPR3, PMEPA1, PNMA2, PON3, PPP1R14D, PPP1R9A, PREX1, PRKCQ, PRLR, PRR15L, PSCA, PTGDS, PTGER2, PTGS2, PTPRU, PTX3, PXDN, QPCT, QPRT, RAB17, RARRES1, RARRES2, RASGRF1, RASSF2, RBPMS2, RCAN2, RCN3, RERG, RETN, RGL3, RGN, RGS1, RHOBTB2, RHPN2, RNASE1, RNASE2, RND1, ROR1, RORC, RSPO3, RSPO4, S100P, SAMD11, SCG5, SDSL, SELENBP1, SEMA3B, SEMA3E, SERPINA1, SERPINA5, SERPING1, SEZ6L2, SFRP5, SFTA2, SFTPA1, SFTPB, SFTPC, SFTPD, SH3KBP1, SH3TC1, SHISA3, SIDT1, SIGLEC14, SLA, SLC16A4, SLC22A31, SLC34A2, SLC43A3, SLC44A3, SLC44A4, SLC49A3, SLC4A4, SLC6A14, SLCO2A1, SLFN11, SMIM22, SMPDL3B, SMTNL2, SNAI1, SNAP25, SNCG, SNTB1, SORBS2, SORCS2, SP5, SP6, SPAG4, SPDEF, SPIB, SPIN4, SPOCK2, SPTLC3, SRGN, SSC5D, SSTR2, ST3GAL5, ST6GAL1, STEAP4, STRA6, SULT1C4, SUSD2, SYNE4, SYT11, SYTL3, TCIM, TDRKH, TEKT2, TENT5B, TENT5C, TESC, TFPI2, TGFB2, TGM2, THEMIS2, TIMP1, TIMP3, TJP3, TLE2, TMC5, TMEM100, TMEM125, TMEM139, TMEM176A, TMEM176B, TMEM200A, TMEM51, TMEM52B, TMEM92, TMPRSS3, TMT1B, TNFRSF10D, TNFRSF1B, TNFSF8, TNNC1, TNNC2, TNS3, TOX3, TPM2, TREM1, TSPAN2, TSPAN4, TSPAN8, TUBA1A, TUBB3, UBD, UBXN10, UCP2, UNC13D, VASN, VAV3, VCAM1, VEGFC, VEPH1, VSIG4, VSTM2L, VWA2, WFDC2, WNT6, WSCD1, XAGE2, ZNF239, ZNF415
